Paper: PMC9608794
Source: Rummagene, which extracts columns of genes from supplementary tables. Genes are given as human symbols even where the study used another organism, and not in the table's order.

Column: Table2.XLSX-Sheet1-Genes
Caption: Click here for additional data file
Genes (86): SNAP23, PDCD4, GPRIN3, APTX, RPP14, AGAP1, RBL2, EIF2B2, MLEC, CHRFAM7A, COLEC12, MYO9A, BLOC1S2, TRRAP, DYRK1A, UST, LSM1, HSPA4L, VPS53, SAT1, CENPF, LRIG2, CFL2, MXD1, XIAP, KDM4A, SERPINE1, LHFPL3, PPM1K, MAPKBP1, MED4, SLC38A9, ZNF224, MICA, HECW2, NRDC, MFSD11, MID1IP1, RAB18, PDIA5, ALG1, RUNX3, CSGALNACT1, PPM1H, ABL1, MYO1E, CHMP3, TMEM138, TRPM7, INO80D, AKAP6, SRGN, YY1, CARNMT1, C3orf38, TSN, HYCC2, SGMS1, CACNA1C, PURA, CELF2, UNK, CUL4A, VTI1A, GSE1, TUBA1B, HNRNPM, SAMD4B, ITCH, MRPS2, PHLDA1, ALG3, POT1, HELZ, NGRN, ADAM9, DYNLL2, LDHA, G3BP1, NEURL1B, NR1H2, KRABD4, SNAPIN, PHF14, VCL, CA5B

Column: Table1.XLSX-DEGs-Unnamed_0
Caption: Click here for additional data file
Genes (271): VCL, UST, NEURL1B, SCG5, TPD52L2, ASPHD1, AFG2B, RBMX, APTX, REDIC1, KATNIP, LDHA, AGAP1, UCHL5, PPM1H, MRPS2, WDR26, G6PC3, EXOSC7, APH1A, PRICKLE1, MED4, EZR, HECW2, DPH5, ZNF224, CA5B, KDM8, MARCKSL1, TYW3, ZNF232, ARHGAP15, PHF21B, UPF3A, CDK10, PHLDA1, CELF2, HERC2, ABHD11, RAB18, NRXN2, CLDN14, ARMH4, CARNMT1, SCFD1, HNRNPM, CYSTM1, SAMD4B, TRPM7, ACACA, CHRFAM7A, LRIG2, RPH3AL, C10orf143, MNT, HP1BP3, POLR2M, UNK, CENPF, FUS, ECD, SV2C, AMZ1, TRIM25, PRKD1, PSMA5, GPR37L1, MID1IP1, DAB2IP, ATP13A4, LSM1, KRABD4, SERPINE1, GSE1, TUBA4A, LHFPL3, PHF14, TUBA1B, RTN3, MICA, MCM3AP, P2RX4, SPNS3, ALG3, DPP10, BCAR3, HYCC2, XIAP, NOP56, C1orf52, PRSS23, RUNX3, SDF2, ITCH, LRP4, SLC38A6, CEP295, GSTM5, RPS12, TRRAP, BLOC1S2, CIRBP, CSGALNACT1, TMEM138, ITGA9, CUL4A, TKT, DLGAP1, IRF3, RPP14, POTEM, SNAP23, PCED1B, CAMTA2, COLEC12, RPL38, DYRK1A, THOC3, APIP, ABL1, ST8SIA5, VTI1A, CCNDBP1, PDLIM3, AIDA, MAGI2, SRGAP3, COLEC11, MYO1E, TRIM72, PDE10A, PACRGL, SRSF10, DSEL, MMP19, FAM111A, PDIA5, ABHD16A, RIMBP2, SLC38A9, PPFIA2, INO80D, NPIPB5, HNRNPA1L3, MOSMO, FIGNL2, WDR90, KANTR, DYNLL2, ARL6IP6, PDCD4, CDH8, GGCT, ADCK2, DBH, FRMD3, TTC4, WDR70, FAAP20, GREP1, NRDC, HDAC7, PGAP2, NT5C3B, KDM4C, USP22, DMAC2, PURA, C3orf38, TRNAU1AP, EDNRA, LMAN2L, EBPL, TMED3, ALG1, HELZ, INO80B, EPN1, ITPA, P2RX6, RFESD, GPATCH2L, MAPKBP1, SUGCT, LAMTOR3, GPRIN3, RBL2, TCF20, GDPGP1, EIF2B2, VRK2, MATN1, NNT, SRSF1, G3BP1, VPS53, TBCA, PPM1K, KDM4A, DDN, HSPA4L, SAT1, ANKRD10, SAE1, NR1H2, CACNA1C, SCFD2, CHMP3, MFSD11, DNAJC25, THTPA, RAB5IF, SRGN, MMP25, NSRP1, MISFA, TSN, SPDYE5, CLK1, CFL2, SORBS2, POPDC3, KSR1, SRSF8, GREB1L, MEAF6, GRK5, SNX17, SBDS, UFSP2, MYO9A, AKAP6, ADAM9, SGMS1, HDAC2, PELI3, CALML3, ALKBH3, NINJ2, CDK14, HSPA12A, ASXL2, ACKR2, DIP2C, SNAPIN, ATF6, NOMO2, ACYP2, CCDC144A, MXD1, MYO5C, YY1, IFT27, MTRR, MLEC, POT1, GCLC, VCPKMT, RBM34, DLST, SND1, ZNF536, STN1, CAMTA1, CDH12, PPFIA1, NGRN, MPV17L, MT1HL1, NBPF1, NKD1
